Source: Rummagene, which extracts columns of genes from supplementary tables. Genes are given as human symbols even where the study used another organism, and not in the table's order.

Genes (47): TRIB1, PLAUR, TREM1, CD27, VCAN, TNFRSF1A, ITGB2, AHR, LTBR, NFIL3, CXCL2, HAVCR1, CD68, C3AR1, IFI30, LILRB2, LDLR, CD14, LTA, FKBP1A, MYD88, TNFSF14, RXRA, FCER1G, IL7R, DNMT3A, MS4A6A, IMPDH1, HK2, CXCL16, FOSL1, P2RX4, SERTAD1, CCR1, RPS6KB1, TIMP1, ANXA1, S100A8, TNFRSF1B, GAPDH, BCL2A1, OASL, TLR4, NOD2, THBD, CD40LG, IFNGR2
Column: Table1.docx-0-Name

Paper: PMC11688322
